Paper: PMC11009810
Source: Rummagene, which extracts columns of genes from supplementary tables. Genes are given as human symbols even where the study used another organism, and not in the table's order.

Column: tcr-13-03-1425.nxml-Table_2-Gene
Genes (13): AGR2, ANXA10, APOBEC1, AQP5, CLDN18, DDC, KLK6, MUC13, SPDEF, TFF1, TFF2, TINAG, TSPAN1

Column: tcr-13-03-1425.nxml-Table_3-Gene_symbol
Genes (19): ANLN, APBA1, ARHGAP17, BCL11A, CCNB2, CDC20, CRYAB, DEF8, DNMT3A, EHHADH, EPS8, KLHL36, MET, NECTIN3, RELB, SLC16A14, TMEM94, TOP2A, TTL
